Paper: PMC12883898
Source: Rummagene, which extracts columns of genes from supplementary tables. Genes are given as human symbols even where the study used another organism, and not in the table's order.

Column: FEB2-600-370-s001.pdf-1-Gene_ID
Genes (7): GAPDH, SETDB1, CCN1, ANKRD1, AXL, CCN2, ATF7IP

Column: FEB2-600-370-s001.pdf-5-Gene
Genes (37): TNXB, H3C2, MISP, SLCO1A2, ANKRD1, ITGBL1, CCDC80, LEPR, DKK2, DKK1, TENT5B, THBS1, KCNJ2, AXL, LMCD1, SLC7A10, TSKS, SOWAHD, WWC3, S100A2, KRT8, NOG, BNC1, CCN2, RBM24, CCDC88B, NUDT17, MYEOV, CLDN6, HRH1, NXPH2, PKP2, CCN1, DUSP23, ENC1, ATP6V1C2, BEX1

Column: FEB2-600-370-s001.pdf-8-Gene
Genes (41): ANKRD1, TEX19, XKR9, ZNF695, CALHM5, ACTRT3, TDRP, H3C6, CCN1, F8, LRRC27, HSF2BP, TFPI2, PEG10, DKK1, ZNF234, SCN3B, NKAIN2, CDKN2B, RAD9B, PLCL1, CCN2, SCIN, MAFA, DEPP1, ITGA9, HOXA7, CLU, IRS1, HEXIM1, ZNF239, HOXA6, SACK1H, LMCD1, CLDN6, SYCE2, CGREF1, FBXL7, GPSM3, ZFP90, SOWAHC
